Paper: PMC10883826
Gene lists read by software from the paper's tables and supplementary files (Rummagene). Names were converted to human gene symbols, whatever the organism studied; row order is not kept.

Column: mmc6.xlsx-Sheet1-Unnamed_1
Genes (167): ABHD11, ACAD9, ACTR8, ADAMTS9, AK3, ALPG, AMACR, ANAPC4, ANO1, ANO3, ANXA3, APOC3, ARAP1, ATP12A, ATP1A4, BBOX1, BCL10, BMP8B, BTN3A2, C16orf46, C19orf33, CASP9, CASQ1, CASTOR1, CATSPER2, CBY2, CCDC14, CCDC32, CCDC50, CCDC85C, CCK, CCZ1, CCZ1B, CDC16, CDCP1, CEACAM21, CERCAM, CKMT1A, CPLX1, CPQ, CPT1B, CRCP, CROCC, CTSF, DAGLB, DEPDC1B, DHRS1, DHX57, DIDO1, DNAJB5, DPPA2, DUXA, EFCAB13, EFHD2, EMP2, ENTPD1, ERAP1, ESPNL, FLYWCH1, GAB2, GABRB1, GAD1, GARS1, GATC, GATD3, GRIK1, GSTA4, GSTT2B, HLA-DQA2, HSPE1, ICOSLG, ITPK1, KCNH5, KIF16B, KRI1, KYNU, LGMN, LIN7C, LIPH, LRATD2, LRIG3, LRRC2, LRRC8E, LYSMD4, MALRD1, MAPKAPK3, METTL27, METTL2B, MGRN1, MICA, MTMR7, MYL12A, MYOM2, N4BP1, NEK11, NELFCD, NMRK1, NOMO3, NPIPA1, NPIPB2, NPRL3, NQO2, NUCB2, NUDT2, NUTM2G, OR5P2, PCGF3, PEA15, PEX14, PEX6, PHF2, PHLDB3, PHYH, PI15, PIGN, PLBD2, PLOD3, POMZP3, POU5F1, PSCA, PTGR1, PWP2, PYROXD2, QDPR, RAB2A, RCBTB1, RDH10, RRN3, RTN4, RTRAF, SDCBP2, SEMA3F, SERPINB10, SIK1, SIRAL2, SLC5A4, SLC67A2, SLC6A1, SNAP29, SSC4D, SUMF2, TAF5L, THNSL2, TMC4, TMC5, TMPRSS13, TRAF1, TRIM66, TRPM4, TRPV5, TTLL12, TULP4, TXNDC5, UBE2O, USP36, VARS2, XRCC3, ZDHHC13, ZFYVE28, ZNF107, ZNF114, ZNF154, ZNF322, ZNF514, ZNF605, ZNF675, ZSCAN9

Column: mmc7.xlsx-Sheet1-Unnamed_1
Genes (106): ACAD11, ACP4, AGBL5, ALS2, AMER2, APOC3, ATG9A, BEAN1, BMP8B, C1orf116, C7orf33, CBR3, CBY2, CCDC124, CCDC85C, CCIN, CD96, CDH5, CDH8, CDK20, CFAP92, CHCHD1, CNPY2, CNTNAP3B, CREB3L2, CYP2F1, DGKI, DNASE1, DNM2, DSEL, ELF3, EMC9, EMP2, EPHX1, ERVK3-1, ESAM, FARP2, FHOD3, FLT4, GABRG2, GABRP, GPR32, HSPD1, HSPE1, IDO2, IKBKB, IL22RA2, ITIH5, KIRREL3, LGALS3, LRRC74B, LYSMD4, MALRD1, MAP1LC3C, MMP19, MPI, MPP4, NCF2, NDUFS7, NLRP10, NME1, NMRK1, NPIPA2, NUCB1, OR7D2, PACSIN2, PAEP, PDZK1IP1, PLOD3, PNISR, POU1F1, PPM1N, PRAMEF18, PSG3, PVRIG, QDPR, RPS15, RPUSD2, SCEL, SLC10A6, SLC20A2, SLC25A51, SLC2A12, SLC2A14, SLC52A3, SLC67A2, SMAD9, SMOC1, SNTB1, SPAST, SPTSSA, SRGAP2B, SRRM4, TCHP, TLCD4, TMEM182, TMPRSS13, TNK2, TONSL, TRIM64, TRIQK, USP40, VLDLR, WWOX, ZBTB21, ZNF48
